Paper: PMC11203481
Source: Rummagene, which extracts columns of genes from supplementary tables. Genes are given as human symbols even where the study used another organism, and not in the table's order.

Column: ijms-25-06532.nxml-Table_1-Unnamed_0
Genes (7): CCL2, XCL1, CXCL10, CCL4, IL2, IL6, IL15
